Paper: PMC12141462
Source: Rummagene, which extracts columns of genes from supplementary tables. Genes are given as human symbols even where the study used another organism, and not in the table's order.

Column: 41522_2025_732_MOESM1_ESM.pdf-4-Corynebacterium_unassigned
Genes (5): IL13, IL5, CXCL9, IL10, IL4
